Paper: PMC4678288
Gene lists read by software from the paper's tables and supplementary files (Rummagene). Names were converted to human gene symbols, whatever the organism studied; row order is not kept.

Column: main.nxml--Gene
Caption: of the fold changes obtained by Affymetrix arrays and by RT-qPCR is shown in **Table 6**  Comparison of D10 and D50 fold-change data from microarrays and RT-qPCRADMCDH26HMGB1IFI6IL1RNMOXD1TGIF
Genes (6): ADM, IL1RN, CDH26, MOXD1, IFI6, HMGB1

Column: mmc2.xlsx-SSBP1_vs_C-Unnamed_1
Genes (69): FAM171B, CYP3A5, GCSH, GPR68, COBL, SEPTIN5, MOGAT2, OR10G9, ZC3H12B, RAB26, ZNF347, TRHDE, NEFL, KRTAP9-1, XAF1, ESRP2, OR8A1, LIPN, ZDHHC19, FZD5, DMXL2, ZBTB16, SERBP1, ATCAY, OR10H1, ATP8A2, MAG, TMPRSS6, OR9K2, RPL19, ADM, RASGRF2, CCNI2, NEGR1, KRT35, ZNF391, TRMT2A, OR5B2, ASZ1, H2AC11, MKRN1, CXorf66, IER3, GTPBP6, NUDT15, FKBP14, GJA3, S100A5, SLC7A9, ZNF398, PGA4, IL1RN, LMF1, ACOT4, MOGAT3, OR8B3, HNF4A, RPL10, MTERF3, IFI6, HTR3A, PRAMEF12, KHDRBS3, KCNV1, PHOSPHO1, CLDN10, PARD6B, IGFBPL1, LRRC15

Column: mmc4.xlsx-Genes_2xFC_p_0_05-Unnamed_1
Genes (71): HSPA6, MAOB, GP2, SERPINF1, GPC3, RPS2, CAPN6, HLA-DQA1, OLFM3, OAS2, EXPH5, MAL2, GFPT2, MRO, RIGI, ASZ1, IGSF11, MFAP5, LBP, CILP, FAP, PAX1, BEX5, FABP4, CLEC1B, KERA, COL6A5, MOXD1, IFIT3, FMO3, APOD, ACTG2, CCL3L1, CIDEC, FAM216B, ADIG, PRG4, IFI6, ADIRF, SECTM1, GABBR2, EMP1, CCL26, VIT, VEGFD, ITGA8, CTHRC1, FOSB, SEMA3C, NNAT, ACVR1C, IFIT1, CBR1, PFKFB1, MEDAG, PCOLCE2, PGLYRP1, THRSP, AICDA, PDGFRL, AQP7, CBLN4, SPTSSB, CDO1, SPRN, ALX1, OGN, RPS15A, ALOX12, RSAD2, CYP2B6

Column: mmc1.xlsx-Sheet1-Unnamed_1
Genes (8): YWHAZ, HMGB1, TGIF1, MOXD1, IL1RN, CDH26, ADM, SDHA

Column: mmc3.xlsx-Additional_File_2-Unnamed_1
Genes (72): LMO7, CDA, ADGRA1, OR13C3, C12orf42, ANKRD34A, OR52H1, SDHD, UQCRB, CRYGA, DACH2, CTSG, OAT, SOHLH2, GSDMA, OR5T1, NKAIN2, EPB42, PGAM2, OR5H1, CFAP95, GREB1, CDH26, TGIF1, TMEM116, HEPH, OR8B3, PKIB, DRC3, DSG1, ZNF471, GUCA1C, ZC3H14, OR2F1, LYPLA2, UNG, FTL, H2AC7, LTF, RPL29, S100A6, SYBU, NTF4, RAB44, NAT1, FOLR1, MAG, OR5H2, MAGIX, SLC22A16, DMD, LDHC, OR8U3, OR8S1, MOXD1, OR2T33, SPATS2, HMGB1, CYP4F8, ABCB6, MRPL13, MAL, CCDC172, CPNE4, CYCS, CETN1, SLITRK4, ZNF419, VNN2, DPF3, GABRQ, PDCL2
